Paper: PMC6343362
Gene lists read by software from the paper's tables and supplementary files (Rummagene). Names were converted to human gene symbols, whatever the organism studied; row order is not kept.

Column: 12862_2019_1359_MOESM2_ESM.xlsx-ForwardGenomics_screen-Table_S2_Genes_identified_in_a_screen_for_genes_that_are_preferentially_lost_in_enamelless_or_edentulous_mammals
Caption: inactivating mutations in these taxa and examples of inactivating mutations are shown in Fig. **2**  Tables S2. Genes identified in a screen for genes that are preferentially lost in enamelless or edentulous mammals. (XLSX 13.5 kb)
Genes (18): ACP4, AMELY, AMTN, ATP6AP2, EBAG9, FUCA2, GSTO1, KRT72, MMP19, MMP20, ODAM, ODAPH, OPN1SW, PKD2L1, PTGR3, REG3A, THRSP, UCP1
